Paper: PMC9055701
Source: Rummagene, which extracts columns of genes from supplementary tables. Genes are given as human symbols even where the study used another organism, and not in the table's order.

Column: 12920_2022_Article_1249.nxml--Genes; 12920_2022_1249_MOESM1_ESM.xlsx-Supplemental_Table_4-Unnamed_1; 12920_2022_1249_MOESM1_ESM.xlsx-Supplemental_Table_5-Unnamed_1
Caption: NB consented to participate in this study. Participants characteristics are shown in Additional file **1**  The observed allele frequency (AF) and heterozygous frequency (HF) compared to the non-Finnish Europeans from the gnomAD databaseABCC8ACADMAGLAIREBBS1BCHECDH23CERKLCYP21A2CYP27B1DHCR7DPYDETFDHFANCGFMR1GJB2LAMB3MMACHCMPLMTHFRNPHS2PYGMRAPSNSERPINA1SLC12A3SLC17A5SMN1USH2AVPS13B
Genes (29): ABCC8, ACADM, AGL, AIRE, BBS1, BCHE, CDH23, CERKL, CYP21A2, CYP27B1, DHCR7, DPYD, ETFDH, FANCG, FMR1, GJB2, LAMB3, MMACHC, MPL, MTHFR, NPHS2, PYGM, RAPSN, SERPINA1, SLC12A3, SLC17A5, SMN1, USH2A, VPS13B

Column: 12920_2022_1249_MOESM1_ESM.xlsx-Supplemental_Table_1-Unnamed_1
Caption: A sequencing panel of 3**1**  Additional file 1. Table S1. Genes included in sequencing panel. Table S2. Cohort characteristics. Table S3. Genetic diseases associated with genes in which pathogenic variants have been detected. Table S4. Allele frequency (AF) and heterozygotes frequencies (HF) comparisons with higher risk populations on gnomAD. Table S5. Hardy-Weinberg comparison
Genes (43): ABCB11, ABCD1, ACSF3, AIRE, ARG1, ATP6V1B1, BCKDHB, CIITA, COL4A3, CTNS, CYP21A2, DCX, DNAH5, ELP1, EVC, FAM161A, GAA, GCDH, GJB1, GNPTAB, HAX1, HGSNAT, HSD17B4, LAMA3, LOXHD1, MED17, MMACHC, MMUT, NDUFS6, NTRK1, ODAD3, OTC, PDHB, PHGDH, PROP1, RAG2, SACS, SGSH, SKIC3, SLC26A2, SMARCAL1, TFR2, VPS45

Column: 12920_2022_1249_MOESM1_ESM.xlsx-Supplemental_Table_1-Unnamed_2
Genes (43): ABCC8, ADA, ALDH3A2, ARSA, ARSL, ATP7B, BCS1L, CCDC39, CLN3, COL4A4, CTSK, CYP27A1, DMD, DNAI1, ERCC6, EVC2, FANCA, GALC, GFM1, GLA, GNPTG, HBA1, HJV, HSD3B2, LAMB3, LPL, MEFV, MMADHC, MYO7A, NEB, OAT, PDHA1, PEX1, PKHD1, PSAP, RAPSN, SAMHD1, SLC12A3, SLC26A3, SMN1, TGM1, TTPA, VRK1

Column: 12920_2022_1249_MOESM1_ESM.xlsx-Supplemental_Table_1-Unnamed_3
Genes (43): ACAD9, ADAMTS2, ALDOB, ARSB, ATP7A, BBS1, BLM, CDH23, CLN5, COL7A1, CYBA, CYP27B1, DNAI2, EDA, ERCC8, EXOSC3, FANCC, GALK1, GJB2, GNS, HBA2, HK1, HYAL1, IDS, LAMC2, LRPPRC, MESP2, MPI, NAGLU, NPC1, OPA3, PEX10, PMM2, PRPS1, PTS, RARS2, SEPSECS, SLC12A6, SLC26A4, SMPD1, TH, TYMP, VSX2

Column: 12920_2022_1249_MOESM1_ESM.xlsx-Supplemental_Table_1-Unnamed_4
Genes (43): ACADM, ADGRG1, ALG6, ASL, ATRX, BBS10, BSND, CEP290, CLN6, CPS1, CYP11B1, DBT, DNAL1, EMD, ESCO2, EYS, FANCG, GALNS, GJB6, GP1BA, HBB, HLCS, HYLS1, IL2RG, LCA5, LYST, MFSD8, MPL, NAGS, NPC2, PAH, PEX12, PMP22, PUS1, RDH12, RS1, SERPINA1, SLC17A5, SLC35A3, STAR, TMEM216, UGT1A1, WNK1

Column: 12920_2022_1249_MOESM1_ESM.xlsx-Supplemental_Table_1-Unnamed_5
Genes (42): ACADS, AGA, ALMS1, ASNS, BBS12, BTD, CD40LG, CERKL, CLN8, CPT1A, CYP11B2, DCLRE1C, DPYD, ETFA, F11, F8, FH, GALT, GLB1, GP9, HEXA, HMGCL, IDUA, L1CAM, LDLRAP1, MAN2B1, MKS1, MPV17, NBN, NPHP1, PC, PEX2, PLA2G6, PYCR1, SGCA, SLC22A5, SLC37A4, SLC6A8, SUMF1, TPP1, USH1C, WNT10A

Column: 12920_2022_1249_MOESM1_ESM.xlsx-Supplemental_Table_1-Unnamed_6
Genes (43): ACADVL, AGL, ALPL, ASPA, BBS2, CAPN3, CFTR, CHM, CLRN1, CPT2, CYP17A1, DHCR7, DYSF, ETFB, F2, F9, FKRP, GAMT, GLDC, GRHPR, HEXB, HOGA1, IVD, LHX3, MCCC1, MLC1, MTHFR, MTM1, NDRG1, NPHS1, PCCA, PEX6, POLG, PYGM, RPE65, SGCB, SLC25A13, SLC39A4, TAT, TRIM32, USH2A, WAS, XPA

Column: 12920_2022_1249_MOESM1_ESM.xlsx-Supplemental_Table_1-Unnamed_7
Genes (42): ACAT1, AGPS, AMT, ASS1, BCHE, CBS, CHRNE, CNGB3, COL4A5, CRB1, CYP19A1, DHDDS, EIF2AK3, ETFDH, F5, FKTN, FMR1, GBA1, GLE1, GUSB, HFE, HPS1, KCNJ11, LIFR, MCCC2, MMAA, MTRR, NDUFAF5, NPHS2, NR0B1, PCCB, PEX7, POMGNT1, RAB23, RPGRIP1L, SGCD, SLC25A15, SLC4A11, TCIRG1, TRMU, VPS13A, XPC

Column: 12920_2022_1249_MOESM1_ESM.xlsx-Supplemental_Table_1-Unnamed_8
Genes (42): ACOX1, AGXT, AQP2, ATM, BCKDHA, CHRNG, COL27A1, CRYL1, CYBB, CYP1B1, DLD, DNAAF19, EIF2B5, ETHE1, FAH, G6PC1, G6PD, GBE1, GNE, HADHA, HGD, HPS3, LAMA2, LIPA, MCOLN1, MMAB, MTTP, NDUFAF6, NR2E3, OCRL, PCDH15, PFKM, PPT1, RAG1, RTEL1, SGCG, SLC25A20, SLC7A7, TECPR2, TSFM, VPS13B, ZFYVE26
